Paper: PMC11907782
Source: Rummagene, which extracts columns of genes from supplementary tables. Genes are given as human symbols even where the study used another organism, and not in the table's order.

Column: 12885_2025_Article_13841.nxml-Table_1-Genes
Genes (6): APOB, BRCA1, COL6A3, LRP1, LRP1B, RPS18
